Paper: PMC10527610
Gene lists read by software from the paper's tables and supplementary files (Rummagene). Names were converted to human gene symbols, whatever the organism studied; row order is not kept.

Column: NIHMS1912451-supplement-MMC2.xlsx-Sheet1-Table_S1_Primers_used_in_manuscript
Caption: calculated by 2−ΔCT. The primers for RT-qPCR of mRNAs and lncRNAs are summarized in (**Table S1**)
Genes (9): IFIT1, IRF1, OAS2, IFITM1, OAS3, CCL2, OAS1, IRF9, IFITM3

Column: NIHMS1912451-supplement-MMC10.xlsx-Sheet1-Table_S9_Common_genes_are_regulated_by_ΔGOMAFU_and_IFN-γ
Caption: an acute IFN-γ treatment in BE(2)-M17 cells and hiPSC-derived NPCs, respectively (Fig. S8C, and **Table S9**)
Genes (138): CXorf38, NUAK2, DDX60, CEBPB, SHFL, TRIM5, ABCD1, TRIM56, HLA-C, IRF7, IFIT3, FAM111A, IFIH1, MOV10, PARP9, BTN3A1, HLA-E, PXDC1, HELZ2, IRF9, APOBEC3G, SERPING1, STAT5A, TENT5A, RBCK1, MLKL, LY6E, RNF13, OLFML3, PSME1, GMPR, TRIM14, CCL2, PARP10, OAS1, TDRD7, APOL2, MDGA1, RNF213, XAF1, PML, IFI16, C6, CD274, BTN3A2, STAT1, WASHC4, RNF19B, MX2, DNPEP, OASL, FLT3LG, ATF3, DTX3L, SECTM1, IFIT5, RPH3A, IRF2, LGALS3BP, RNF114, PARP14, THEMIS2, CMTR1, PNPT1, TAPBP, RIGI, GBP4, USP18, BST2, TEX2, OAS2, LAP3, PHF11, ZC3HAV1, OGFR, HERC5, RASGRP3, IFI6, PARP12, DDX60L, JAK2, STAT2, TRIM69, AGRN, HLA-F, SYT4, HAPLN3, PIK3AP1, PLEKHA4, OAS3, ERAP2, IGFBP4, SLC25A28, ADAR, RTP4, NMI, PLSCR1, PSME2, CASP7, IFIT1, TRIM25, OPTN, TRIM26, ANGPTL6, HEG1, CSF1, IL15, CDK18, UBA7, CHSY1, GBP2, FNDC5, NLRC5, IFI27, RSAD2, HLA-B, TAP2, CMPK2, EIF2AK2, BTN3A3, MYD88, SAMHD1, B2M, PSMB9, IFIT2, PSMB8, MT2A, NR3C1, CX3CL1, LOC728743, ZCCHC2, TRIM21, DHX58, CYP2J2, ISG20, IRF1, UBE2L6, HERC6

Column: NIHMS1912451-supplement-MMC5.xlsx--Table_S4_Differentially_expressed_genes_DEGs_regulated_by_ΔGOMAFU
Caption: in much more robust fold changes of Differentially Expressed Genes (DEGs, FDR < 0.05, **Table S4**)
Genes (172): USP18, PSMB8, HLA-E, B2M, NR3C1, PPM1K, PML, UBE2L6, TEX2, OPTN, NUAK2, PLSCR1, XAF1, PSMB9, CHSY1, SOX13, IFI16, TRIM69, CX3CL1, PXDC1, TNF, IFNL2, BTN3A2, FZD4, IFNB1, MAP3K8, FNDC5, CEBPB, ADAP1, RTP4, CCL2, WNT6, ELOVL3, HAPLN3, C6, HLA-B, PIK3AP1, EIF2AK2, RNF114, CYP2J2, GFRA1, IFI27, TAPBP, APOL2, PARP10, VIPR2, RNF213, GMPR, RNF13, PPP1R15A, BTN3A1, MDGA1, PSME2, RBCK1, APOBEC3G, IFI6, STAT2, FLT3LG, TENT5A, OTOF, IRF7, PARP14, UBE2QL1, SAMHD1, ATP2B4, ISG20, RIGI, LAP3, IFI44L, GBP4, PARP9, LOC728743, SLC25A28, HES4, DDX60, MT2A, KLB, BST2, LY6E, JAK2, SYT4, IGFBP4, DTX3L, NLRC5, CH25H, CSF1, IFIT5, TRIM21, MOV10, MX2, OAS2, HEG1, MLKL, ZCCHC2, OASL, IFIT3, IFIH1, TRIM26, VSTM4, PHF11, HERC6, BTN3A3, SCN3A, SHOX2, ERAP2, IFNL3, PSME1, OAS1, SERPING1, RSAD2, IFIT2, SAT1, TDRD7, CDK18, AGRN, CMTR1, CXorf38, IFITM1, FAM111A, DHX58, SECTM1, NT5C3A, ZC3HAV1, EGR1, PLEKHA4, CASP7, DDX60L, SOCS1, WASHC4, NMI, TRANK1, STAT5A, HERC5, HLA-F, RPH3A, OLFML3, UBA7, TRIM14, CCL5, MYD88, IRF2, ANGPTL6, IFNL1, PNPT1, RASGRP3, TRIM25, LGALS3BP, DNPEP, CMPK2, IL15, STAT1, ATF3, RELB, OAS3, THEMIS2, OGFR, TRIM5, GBP2, TRIM56, IFIT1, IRF1, IRF9, ABCD1, CD274, PARP12, HELZ2, SHFL, UNC93B1, HLA-C, RNF19B, TAP2, ADAR

Column: NIHMS1912451-supplement-MMC7.xlsx-Common_genes_in_SCZ-Table_S6_Common_genes_affected_in_SCZ_frontal_and_temporal_cortex_and_in_BE_2_-M17_cells_harboring_ΔGOMAFU
Caption: postmortem frontal and temporal cortex of SCZ and ASD subjects (Fig. 3E, F, and **Table S6**)
Genes (49): PPM1K, SECTM1, CHSY1, PLSCR1, BST2, IRF1, SLC25A28, PARP9, STAT1, CASP7, IFITM1, GFRA1, IRF9, SHFL, SERPING1, UBE2L6, DTX3L, STAT5A, DHX58, PML, MYD88, CMPK2, MT2A, ZC3HAV1, IRF7, MLKL, PXDC1, CEBPB, IGFBP4, TRIM21, HELZ2, TRIM5, MAP3K8, RNF19B, PHF11, TRIM25, CSF1, PLEKHA4, DNPEP, EIF2AK2, GMPR, NUAK2, PSMB8, BTN3A3, TRIM69, HERC5, ATP2B4, FZD4, ELOVL3

Column: NIHMS1912451-supplement-MMC7.xlsx-Common_genes_in_ASD-Table_S6_Common_genes_affected_in_ASD_frontal_and_temporal_cortex_and_in_BE_2_-M17_cells_harboring_ΔGOMAFU
Caption: postmortem frontal and temporal cortex of SCZ and ASD subjects (Fig. 3E, F, and **Table S6**)
Genes (47): TRIM21, LAP3, HERC5, PML, SERPING1, UNC93B1, DDX60L, IFI6, IFI16, PARP12, PHF11, ZC3HAV1, SAT1, DTX3L, CSF1, USP18, ZCCHC2, RIGI, HELZ2, TRIM14, IRF7, ATP2B4, RNF114, PARP14, TRIM25, HLA-B, PARP10, EIF2AK2, BST2, PXDC1, TENT5A, PLSCR1, PARP9, DNPEP, MOV10, OAS3, BTN3A3, IFIH1, PLEKHA4, IRF9, BTN3A1, TRIM56, PSME2, UBE2L6, NMI, PSMB8, TRIM5

Column: NIHMS1912451-supplement-MMC7.xlsx-Common_genes_in_BD-Table_S6_Common_genes_affected_in_BD_frontal_and_temporal_cortex_and_in_BE_2_-M17_cells_harboring_ΔGOMAFU
Caption: postmortem frontal and temporal cortex of SCZ and ASD subjects (Fig. 3E, F, and **Table S6**)
Genes (7): HAPLN3, DHX58, SERPING1, PLSCR1, IGFBP4, MT2A, PPM1K

Column: NIHMS1912451-supplement-MMC3.xlsx--Table_S2_Alternatively_spliced_exons_regulated_by_ΔGOMAFU
Caption: 0.05, PSI change > 0.15 of hundreds of exons were detected (Fig. 2A and **Table S2**)
Genes (614): ATG13, SYT7, MAN2C1, ARL6, SGSM2, PCNX1, MCM9, ISCU, LZTS3, COPS7B, TMEM218, SPECC1L, TPD52, CCDC33, SPOP, PHYHIP, KCTD20, SHOX2, PBDC1, ACYP1, MYD88, CCDC169, CAMK2D, SNRK, STIL, C3orf18, RPH3A, CDKL3, PMS1, ZSCAN30, MEIS2, ENC1, CLTB, PXK, HES6, FMNL1, DMXL1, PEG3, P2RX4, FBXO41, PTPRK, PPP4C, NDUFA5, CADM2, PLEKHM2, STRN3, SGSM1, STAU1, ZBTB14, MFF, ANAPC10, TCF7L2, PEA15, TMEM175, XRRA1, ZNF655, RIBC1, KLHL7, ANKRD46, MOK, STX4, GPR161, LIPT1, FDXR, ST6GALNAC6, SCAF8, TSPAN10, ATAD2B, ZNF222, ZNF285, NME6, OBSCN, CREM, TTLL3, BAIAP2, CCNJL, MELK, CTDSPL, ATG10, SLC46A3, GSK3B, DYNC2H1, TRIOBP, ATP11A, PORCN, RPP14, XPNPEP3, KRABD4, RPE, DNAI4, GRIN1, KIT, NPRL3, RNF146, ZNF85, ZSWIM3, MROH1, PPP2R2B, RABL2B, ALDH3A2, EP400, UBE3A, HDDC3, SPRY4, CRTC1, PHOSPHO2, ANKEF1, TBCE, MICOS10-NBL1, FOXM1, POC1B, NF2, RIPK2, ZNF345, MLKL, MYCBP2, ZWILCH, ZNF138, SENP1, CASKIN1, PHF20L1, CELF3, PDPR, TRMT2B, MISO1, DGKH, DMD, RNF182, PRAME, BTBD10, HIPK3, MYNN, ZDHHC3, RAB5IF, SPNS1, AZIN2, VWCE, ARHGAP21, KDM6A, ZFYVE21, DDHD1, NFATC3, KIF9, TRAPPC2, SRPK1, SREBF2, PRX, CYBC1, EVA1C, TMEM231, FN1, PLSCR1, USP53, SLC35B3, TMUB2, TYW1, SLC18A1, HACE1, ENOSF1, DCX, ASS1, UPP1, MAP3K3, XRN1, GMIP, MFSD6, EPHB2, PRDM2, TLE4, NT5C, CDKN1C, CLVS1, SLC16A6, CHRNA3, ZNF707, LINGO2, ZFX, TMEM80, DEPDC5, CERS5, MAPK9, JKAMP, SIPA1L2, FAM193A, ARFIP1, EXOSC9, FAM111B, FAM13A, ALDH5A1, GRIA4, TREX1, BNIP1, C5orf34, PRDM10, ARHGAP22, OTUD3, P2RX7, B3GALNT1, HAPLN3, ATXN7, CFAP96, FRAS1, DCAF8, DLGAP1, NFYC, UBL7, DDX19B, PIGQ, UBR7, AHI1, SLIRP, ZNF44, B3GAT1, SERINC4, KLHL24, ADGRL1, CHAMP1, MYPOP, KLF2, MGST2, NR2C2, PPP1R13L, CBFA2T2, RABGEF1, ADGRE5, ARRB1, RAD52, ABI2, BABAM2, EXOSC2, AKAP13, PRDM15, CELF4, LRRC23, CRAT, VIPAS39, ASCC1, PANX2, RALGPS1, CSNK1G3, FBXO25, U2AF1L4, SH3GL3, SLC25A30, ZNF133, SLC35H1, TSLIG1, BLOC1S6, MEAF6, AHDC1, SLC46A1, MMAB, PPP2R5C, TTC14, SLC12A8, RAD17, RTN4, NAV2, INPP5J, DNHD1, ZHX1, PGAP3, TLE1, EDC3, ZNF573, ABL2, TCEAL1, SRR, FAAP20, MED23, MRPL45, AURKB, DHX30, LYRM7, PHKA1, ELN, FGGY, NTRK1, TET3, NFAT5, DALRD3, DGKB, SKIC8, MIOS, DIS3, ICAM4, ZNF484, SCMH1, OXR1, DNAAF19, RAB30, EMSY, ZFP37, CTNND1, TP53INP1, BRSK2, SPAG9, STMN4, DDR2, NBEAL2, LATS1, ZNF641, LRRC28, NKD2, WASF3, DOC2A, LRRFIP2, ZNF691, DGLUCY, DNAJC21, NBPF11, CLEC2D, CFAP44, PICALM, PTPRU, NAPEPLD, PABIR2, WNK3, USP33, LTBP1, MSH5, TRIM3, TMEM182, MAP3K4, CLIP2, APC, FBXO16, MEF2A, RAB43, PDK1, MTX3, ZNF260, PPCS, MAP3K7, CPLANE2, KIF3A, TMCO6, ZNF615, IQSEC1, BLM, DFFB, TMOD4, SLC16A3, WDR27, UTP15, PTGES2, ZNF23, CHST8, CAPN15, GUCY1B1, NFIB, CDKL1, TRIQK, NCOR2, DCAF6, FAM47E, TBC1D1, WASF1, ARB2A, FBXO44, ADGRB3, MIF4GD, BMAL1, SLC7A6, RPS6KL1, PPFIBP1, ARMC10, ASCC2, SAT1, SLC4A7, OPN3, PLEKHB2, GAPVD1, SSBP2, NOL10, ACOX1, ACSL4, CLDN12, ACTN2, LARP1B, LYSMD3, ISG20, FUBP1, RIMS4, CASP2, MRPS12, JADE1, SLC35E2B, OGG1, ZNF605, KCNH6, MTMR3, MCM4, GOLGA6L10, MON2, NIPSNAP3B, TENM4, ZMAT5, NDUFC1, TSPAN17, DNAH14, SPEG, SNCB, FANCB, CLASP2, MARK4, SORCS1, LYRM1, GLYCTK, ACACB, MBNL2, LRRC27, USP3, ZNF419, RRAGB, TRMT13, CATSPER2, SLC25A1, ZSCAN22, ARMCX4, GRHL1, DAG1, ZNF343, ZNF346, QKI, SLX4IP, NCAPG2, ARL6IP4, MFSD1, NEK1, SLC3A2, TMEM116, PHACTR2, MAP3K6, HNRNPM, KMT2E, CCSER2, COMMD6, SLC16A7, HSD17B1, MAP2, RGL1, MBNL3, ZNF678, RAPGEF6, SLC25A51, SLC4A3, ZNF418, ANXA11, SPHK2, OCIAD2, ENDOV, BIRC6, KBTBD3, NDUFAF1, EPN2, CEP63, BCL2L11, WDR17, PSTK, LMTK3, SAR1B, GOLGA6L9, MPHOSPH9, LYSMD4, BTBD9, PPP6R3, OPTN, EXOC7, E2F3, GAREM1, CRELD2, ANKMY1, KCNQ5, ZNF519, FIGNL1, PODXL, RHOF, PCLO, FHIP1A, ZNF302, ANK1, ZNF780A, METTL23, E2F6, HDX, MYO18A, ANKRD12, HAGH, CARF, CADM1, CHTF8, ENOX2, ATP11C, VPS29, COASY, TAMM41, OGFOD2, ITGA6, HSD11B1L, LRTOMT, ZMYM2, HSF2, ALDH8A1, ELMOD3, ZNF227, DCAF17, OAZ3, ZBTB21, TMEM134, CABYR, MORN1, GRK4, LRRN3, LDHAL6A, ARHGAP45, AFTPH, RGS7, ZNF619, DNM1, RPAIN, ZNF182, YPEL5, ZMYND8, ZNF107, MTMR2, DAAM1, CALU, KIF2A, OSBPL6, STAT5A, LAMA4, TOGARAM1, ZNF195, NEK3, DCAF1, HINFP, TTLL11, TSEN15, MAP3K8, RICTOR, ZNF875, CAMSAP2, CSRNP3, PDP1, CCDC125, SAMD11, SLC2A11, IFI6, ANGEL2, FAM53A, PCYT2, DHRS4, SETD4, C19orf12, BRCC3, DTNBP1, PPP2R2D, DYRK1A, KIF1B, POLR1B, PKIG, CUX1, TEX264, PITPNM2, LDB2, ANKS3, SLC10A7, CDC42SE2, NUDT2, DCTN4, ERCC3, TJAP1, ZC3H18, ATE1, ZNF33B, ZFYVE16, RLIM, CD302, ERC1, TUBD1, P4HA2, VCPKMT, SLC38A1, GPRASP3, CGGBP1, PARD3, SYNRG, RCOR3, IFFO1, ZNF7, KIF21A, ZNF264, CLOCK, TRMT10B, SAXO6, RUFY3, BET1L, VEZT, RAB15, HLCS, BTN3A2, NDEL1, CLXN, BCL2L13, DNAAF11, PTPRA, ODF2, FAM222B, PGS1, LCLAT1, PTPN3, MANBA, C14orf93
